Source: Rummagene, which extracts columns of genes from supplementary tables. Genes are given as human symbols even where the study used another organism, and not in the table's order.

Genes (27): DOCK11, GCA, GGT1, FBN2, AGA, GCG, SERPINA1, PCYT1A, TBX1, FLVCR2, QPCT, TAT, AGT, GLYAT, TGM2, GLS, GAA, TSHZ1, GUCY2C, UGT8, MPG, CAT, GGCT, ITGA2B, SFXN1, ATM, CGA
Column: mmc2.xlsx-WGS_01132023-ALT_CODON
Caption: Multimedia component 2

Paper: PMC10689941
